Paper: PMC8938861 (part 3 of 4)
Source: Rummagene, which extracts columns of genes from supplementary tables. Genes are given as human symbols even where the study used another organism, and not in the table's order.

Column: mmc3.xlsx-Table_S12-Unnamed_11
Genes (1476): ZNF69, ABTB3, ECD, DPP3, BCL7C, MED27, OAT, BEX4, MAGED2, POLD3, IFT88, SOX12, ENO3, TRIM3, DOCK3, SNX15, FLACC1, COL9A2, SLC25A33, PSMB1, CEP95, TNXB, TPM3, USP44, WDR45, DYRK2, ASXL1, TCEAL4, ELOVL1, FBXL15, MAP3K12, ENDOG, ZNF582, ATP13A4, KLLN, CDK6, ATP5MG, GON7, KATNA1, RNF103, RBM11, PEX11B, ZFP41, PRKN, PSD3, TRAPPC11, DRC9, RAB5C, GPA33, PHYH, TMEM254, UTP11, TREX1, TTN, HDAC11, ZNF514, BCOR, RPP38, CLTB, GNL3L, COPS7A, CYC1, KIF1C, ANXA7, TRIM7, CSTF2, CENPI, VPS33A, SUCLA2, WSB2, LRP5, RGS16, SMC2, OVGP1, NDUFV1, TAFA2, GKAP1, F8, PDE4D, TSR3, C1orf162, ALOX5AP, RAG1, LSM3, MRPL13, MR1, CENPX, AFAP1L2, UBL5, BRWD3, COPS9, ODF2, PSMD14, ZNF518B, PLS1, BSPRY, E2F6, TLN2, CUBN, NFKBIB, CCDC15, PSMD4, ATP6AP1, HNRNPH1, ADAMTS4, PSMB6, SACK1G, SELENOW, POP7, PYM1, RNF181, MYEF2, CEP135, NUF2, KIF18A, MRPL33, GRAMD2B, DDR1, SEPTIN11, FAN1, PARL, LASP1NB, COX5B, WASHC2A, PITPNA, ZNF341, ZNF662, GTF2IRD2, IGFBP4, UROD, ZCCHC2, HSD17B8, PIAS3, NDUFS6, GLIS3, MAD2L1BP, ATP6V1F, PSMA7, EIF2B3, GSTZ1, DHRS7, GVQW3, GSPT2, FAM184A, MTA3, GSDMB, GMFG, SLC29A2, NFKBIZ, IL11RA, RTF1, MCMBP, RPL17-C18orf32, IRS1, KIAA1671, SLC25A3, ASF1B, NDUFA3, SF3B5, ZNF853, BAIAP3, UQCC2, MTERF3, NDUFS7, TCEAL3, ANKRD13B, ICOS, TMEM182, EIF4A3, PSMC1, MLEC, TYW5, BSG, HID1, RELB, BACC1, EEF2K, GOLGA6L9, TEN1, ELK3, THRA, MOCS1, DFFB, AMIGO2, PDE3B, SMIM30, DRG1, SLC60A1, PLCXD2, PSMD8, NR1D1, DNAJC8, SWT1, POLR2F, POLR3F, SHISA2, ZNF599, PLEKHA1, NMNAT3, SLBP, PMF1, APC, SPAG7, MAP3K21, E2F4, POC1A, RPP21, MRPL11, COX16, FGFRL1, NOD1, CIRBP, CHMP2A, EPS8L2, ATXN7L1, SLFN12L, NAA38, ATXN7L2, CACHD1, TNF, ARPC3, VPS35L, CHST10, CCHCR1, ANKRD6, DIXDC1, ANAPC7, PDZD11, WDR97, TMEM200A, CD52, TSLIG1, UQCC5, ARRDC5, ANKRD13A, GPRASP2, TACC3, PSMD1, TNFRSF14, C1QTNF3, MFGE8, RNF215, PRDM11, SV2A, BIVM, MISP3, HBP1, MRPL58, NIF3L1, SPIN1, NDUFAF1, ATP5PO, GPC1, PGAP1, PPT2, ARV1, RABL2B, MPV17L2, MREG, VPS35, SCAND3, NUBP2, MYOM1, PTGES2, ZNF670, GPRC5B, SIRT2, AP3D1, NCKAP1L, PCBD1, ANKRD39, TCF25, ITFG1, POLE4, ZMYM2, ECI1, PSMA4, NR3C2, PLPBP, EMC4, TARBP1, HEMGN, HSPA2, L3MBTL1, DYRK3, TMEM65, SPG21, NUMBL, LY75, TMEM250, KLF9, PLEKHH2, EBNA1BP2, PARP2, ARPC1A, CENPS, SLC66A3, GPAA1, BCAP31, SCML2, KLC2, MRPL55, YPEL4, BUD31, RBMS2, CSNK2B, TRIM73, NAT1, C9orf85, NBEA, NABP1, B9D2, CDC42BPG, MELTF, ZNF589, ARF5, WDR27, CYB5R5, PSMB4, GAK, UAP1L1, CETN2, SMIM10L2A, UQCR11, ZDHHC12, SPEG, UQCC4, NTNG2, ACO2, FER, ALG14, MEA1, TIMD4, MRTFB, ZDBF2, ABHD16A, GHITM, MLLT11, ATP10A, PRKAR2A, SH3PXD2A, PALS2, TXLNB, TTC39B, SLC4A5, HSPH1, COPE, ZUP1, ZSWIM4, UBAP1L, ZBTB20, ABHD14A, OSTF1, UNC45B, TMBIM6, CDC40, RUNX2, TOM1, UNK, SLC43A1, EPB41L5, MC1R, SOCS1, KCNRG, COP1, ATP5PD, OXNAD1, ZNF888, FAM216A, CACNB1, CHCHD5, TMEM131L, MT2A, STXBP1, AOC2, RPS6KA4, TRIAP1, DYNC2I2, SSNA1, TIMMDC1, CDH24, PPP4C, YOD1, CENATAC, TSPAN15, TGFB3, RIDA, FICD, DPM1, UTRN, YIPF3, PSMB10, TAX1BP1, SPRYD7, P3H4, ZNF688, FBXW5, TEFM, ZNF641, SYF2, CLYBL, ULBP3, POR, THEMIS, NINL, CAPN1, ZNF586, NBEAL1, QPCTL, ISYNA1, COXFA4, EEF1A2, STRADA, RAB6A, IFT70B, H1-1, NFIA, CIP2A, RAB5B, ADAT2, HCFC1R1, VPS18, MRPL44, DPH3, YIF1B, PLRG1, ADI1, NDUFA8, PPP1R13L, SNED1, NUFIP2, NYNRIN, ADM5, ZKSCAN3, ZNF251, COPB2, PSMB3, MLX, PAIP2B, UBXN10, DHRS11, GDI2, CD96, KIAA1328, BTG1, MBLAC1, GRB2, C1orf54, CLTA, C8orf44-SGK3, NAPA, C13orf46, MYL6B, ZNF70, MDM4, RSAD2, SUMO4, ZNF57, ATP5MK, CTRL, TSTD3P, ROBO3, OVCA2, MCM5, EMP3, NDUFA7, HTATIP2, MRPS16, GLMP, PDHB, ADAMTS6, HSPA4, USP45, OMA1, H4C11, ENOSF1, COL11A2, TSG101, XRCC6, FNTA, PPM1N, MAMDC4, TRAF7, UVRAG, SLC35D4, NBPF8, CLHC1, SLC16A10, ATP5PF, AZIN2, ECHDC2, SUCLG1, NAPEPLD, DPM3, TOLLIP, C1QTNF6, RYR1, UQCRC2, LDHA, COX6B1, ASB8, PLGLB2, LRRC42, PRR13, RBM14-RBM4, ZFP1, FLT4, CFAP298-TCP10L, TXNDC12, RSRC1, ZNF892, PYCARD, LYRM2, PDF, PYGM, CCNQ, HPS6, RAB37, NAGPA, DRAP1, RPS19BP1, MED18, CFAP184, AKR7A2, PRDX1, JOSD2, MRPS14, TMEM184C, MRPS12, TCAF1, GNAI1, PLK4, BCKDHA, MYORG, ZNF124, POLG2, ZMYM3, LRRC45, ANKS6, CCDC136, ZNF561, CCDC141, CDK2, EIF2B1, PEPD, ATP5MJ, GPN1, CILK1, PHF5A, CREBZF, FABP5, TFIP11, ABITRAM, POMT2, TIMM23, RGS12, SLC17A9, S100A6, STIL, HEXIM1, PNN, AFG3L2, COA4, PRDM8, PGBD1, RPUSD1, NDUFA6, LTBP4, ARHGAP32, SCARF2, UBE2Q1, ZSWIM7, CCDC152, CCND1, COPS3, BABAM1, KCNQ5, H3C1, UTP18, SPINK2, RABEP2, SBNO2, LARP1, FBXO3, BMPR1A, RHOH, DNHD1, CEP192, BLCAP, ADAMTS10, MAPT, CSNK1E, CYTIP, RER1, MTCH2, FUCA1, ATP6V1D, MRPL48, LAMTOR3, CUX2, SLC71A2, HLCS, TMTC4, MARCHF9, CAP1, AJUBA, TOMM5, FAHD1, ZNF90, LAMP1, SLC25A37, MOSMO, FBXW8, SYNGAP1, SCART1, TMEM160, BTBD6, THOC5, CCDC47, REM2, AGAP5, PAM16, LRCH1, ITPA, ARPC1B, OTUD3, ENGASE, TRAFD1, FAM234B, CYBC1, SNRPC, RALGPS1, MMP15, LAMA2, PKM, KIAA1958, DCAF8, DDIT4, TMEM8B, GIMAP8, NDUFA13, HOXB3, ISOC2, TNIP2, WDR70, H2BC8, LNP1, ADD2, ACTR10, VRK1, CELSR3, BRMS1, OSER1, PRKD2, PLAG1, ZBTB10, CLP1, SPICE1, WBP1L, PFKM, ACTA2, GNPTG, TAMALIN, AKAP3, ZDHHC9, MTMR14, SLC38A10, KLHL42, TANGO2, CAPS2, CA11, ASAH2B, NCKAP1, PTPDC1, NAXE, USP49, FBXO44, KIAA2013, MARS1, LSP1, ZNF594, PLEKHA8, FRMD6, MAP3K9, CYP2R1, POLR2G, ZNF496, KCNH3, SP140L, THYN1, HINT2, NQO2, CANT1, FAM131B, PPCS, COL5A2, USP54, SNRPB2, MRPS11, EXTL2, COL6A3, ACVR2B, GLRX3, PSPC1, TMEM216, ASAP3, SERF2, IGIP, AIMP2, VDAC1, MRPL22, PFDN4, GBE1, RNASEH2A, CCDC120, POU5F2, HARBI1, C1orf115, C17orf113, HOOK2, GPI, ORAI2, MICOS13, DHRSX, COX7A2, BRSK1, NT5C2, NOL12, GOLGA5, PLXDC1, ATP5MF, STAT6, ANKRD36B, EGFL8, RREB1, NUDT16L1, FXYD7, C2orf92, SETD5, ZNF468, RPP25L, ECHS1, FBXO8, LYPD3, FKBP2, TMEM120A, PRADC1, PCBP3, C5, NCR3LG1, RAP1GAP2, BLOC1S1, ABL2, UBE2F, ZNF653, HAGH, ZNF821, HSPA1L, CAPN14, FXYD2, NFKB2, ABHD2, HAVCR1, RIMKLB, H2BC5, ATP6V1E1, HAT1, ZBTB21, CATSPER2, ERH, DGKH, AKAP6, MRPL54, NLRP6, RBM4B, H1-2, BCL9, ANAPC13, GNG5, EMP1, METAP1D, ZNF75A, TPRA1, VPS4B, COL6A1, UFC1, SLU7, PHC2, HEMK1, NABP2, TOMM22, FHIP1A, VMA12, RABIF, PSME3, IL18BP, TGFA, MRC2, KDM5B, ATP5PB, RAD51B, SELENOS, TENM1, CHD7, UNC13B, SRGAP3, SMIM26, C15orf40, SCAI, CIMIP5, EMC7, ADCY4, XKR6, SDHAF1, CEP20, LRATD2, FLNB, AVPI1, ARF3, KBTBD3, CHFR, SLC16A1, C8orf58, AMN, DAZAP2, NLGN2, MYO19, ANAPC10, WDR31, ZNF565, PSMG2, CD109, BECN1, BBS4, LTBP2, MKRN3, TXNDC15, PDE4DIP, IL18R1, CHCHD3, CRYGS, NDUFB3, LY6G5B, L1CAM, TBC1D24, CLTC, THOC6, NR2C2, MPDU1, DBI, MAPK14, ALG5, CASK, TLCD3A, NCSTN, ZSCAN30, DDX41, ACP5, PQBP1, SNRPB, CYB561D2, TRIB3, PIDD1, FGGY, MRPL36, P3H3, CANX, HCLS1, EXD3, LTAP1, NFIX, ADM2, ITGA3, WNK3, POP4, TVP23C-CDRT4, SPTLC3, LCP2, PFDN6, WASHC2C, PTAR1, RAF1, SEC14L2, SNRPG, TRMT5, STK17B, FANCI, KYAT3, ATP5F1B, TWF2, TINF2, SPRY3, TBCB, XRCC3, MVP, RMI2, YEATS2, GPRASP3, SDHD, FLII, ERBB3, CREM, GAN, TMEM201, PSMC4, EVC, MBD5, PLEKHG2, ZKSCAN2, PSME1, ZBED6, BTN2A2, IFT57, YIF1A, DNASE2, TMEM219, ZP3, HECTD2, ERMAP, MAP7, GSR, ALDOA, CTNNBL1, FDPS, TMEM14B, PSENEN, MEGF8, PPP1CA, C1orf174, WWOX, ARMC6, FUCA2, ADPRS, PSMC2, MRPL51, SEMA6C, NDUFB1, MYL12B, MCRIP1, ALDH16A1, LIMS2, TCEA2, TBC1D9B, CORO1A, ELOA, POLR2L, CTLA4, CEP70, TMEM86B, TMOD2, MRPS18C, BSCL2, GLI1, GRAPL, DDX49, TTBK2, TMEM9B, MEST, ANKRD54, RPN2, SPINT1, EMC3, RABGGTB, MTCP1, KCTD1, CAMK4, SAP25, MAN2B1, SLC41A1, C3orf52, NARS1, PRMT7, TCERG1, CRELD2, CCDC71L, PPP2R3B, STX5, CACNB3, ARPC4, MAPK13, BCORL1, ZNF333, BHLHE40, CGN, SRP14, CAB39L, SLC25A11, ACBD4, POLR1G, MST1, TRDMT1, PNPLA6, ZZEF1, MED8, AVEN, PDE4B, PGAM1, ARSK, DDT, TM9SF2, COPZ1, GLE1, TMEM179B, GIPC3, LMAN2, NICOL1, REC8, HDDC2, NDUFA12, PTGER2, MMUT, SPEF2, SELENOT, AAGAB, XRN2, DEGS1, ZNF787, GTF2IRD2B, SEC23B, CD200R1, CWC15, WNT10B, CFL1, RNASEL, IL12RB1, KIF5A, RPP40, ARL2BP, LCAT, CNPY2, HTD2, LMTK3, KCNAB3, ZFP92, GPC2, EPOP, TUG1, C5orf63, PCNX2, PPP1R3E, TAS1R3, ACOX3, GPR137B, RMC1, INPP5E, FCGBP, GGT7, RILPL1, DNAJC18, WWC1, MYL6, FBXO41, RBM18, MYCBP, ZFTA, VKORC1, APBA1, SNX4, DOK4, NAGS, PPP2R2A, ERP27, FAM89B, SLIRP, DNAL4, DNAJC6, MED30, TSPYL2, TNNT3, TGFBR1, EIF2S2, FADS1, YEATS4, ZBTB3, ARHGAP9, LPCAT4, BRMS1L, MRPL21, CLMP, NR1H2, SLC39A3, RNF207, GYPC, SPACA6, P4HB, AHDC1, XPA, SF3B6, RPRD1B, NDUFA1, PPIP5K1, SEC61A1, NAA20, CLDN12, ADSS2, ACBD6, TMEM150A, KLHL32, PTGER4, DLL1, GIPR, KICS2, SOWAHD, CORO6, DZIP3, NRCAM, RIMS3, P2RY11, RADX, LYSMD1, GET3, RNF19B, FZD3, CXCR4, LUZP1, NDUFB2, TAB2, SENP2, POGLUT2, CCDC157, KCNC4, ITGB1BP1, SLC35F2, NUBP1, PPID, RSKR, KDELR2, TMEM218, NDUFB10, RHOA, CPQ, MDP1, TMEM39A, ALG1, FAIM, AMER1, C3orf18, PTPMT1, PTRHD1, AHR, ZNHIT2, POLR2K, SPON1, RBM23, MYO9B, TMEM86A, TBL1XR1, ISY1, YJEFN3, TMEM59, MANEAL, PFDN5, ST20-MTHFS, RAD18, AP2M1, YIPF1, DPEP2, LZTS3, ZNF827, CMTM1, CLCN2, PPIH, TMEM203, CDK5, TCEAL1, RPP25, PIGY, PSMD13, CDIN1, GTF2E1, CSTB, ZCWPW1, C2orf81, COA3, CD69, MYG1, TBCEL, ZNF217, ADSS1, TONSL, FANCD2, FNIP1, GNB5, C20orf204, TIPE2, PUSL1, SLC6A16, PCF11, XYLB, SQOR, SARNP, NEDD4L, GGACT, NUDT6, ATP1B3, PDIA3, B4GALNT4, PRXL2A, ZNF580, C15orf62, ATP6V0E1, FANCC, CRYBG2, SNAP29, DUSP19, IFT140, RHEB, TTC28, CNN3, MTFP1, CCDC14, CFAP70, CEACAM1, KLF12, LRRC32, VPS37A, FHIP2B, SLC39A4, PFN2, ABHD17C, NDUFAB1, CENPN, GSS, ADGRL1, CYB5A, RNH1, HDAC7, PCBP2, ENPP2, CIDEB, C1R, GOLGA7, SORBS1, DUSP4, TOMM6, TRMT6, AHSA1, PSMD7, FAM89A, BTG3, TUSC2, RLN2, GFI1, TXNDC17, GPRIN3, NPAS2, ZNF791, SLC25A43, D2HGDH, PPFIA4, PIAS4, ARL4C, COPS6, COMMD1, NEIL1, KIF5C, PRPF40B, CDKL5, LRRC75A, COX6A1, GRM2, THAP3, SMTN, SHF, PDPK1, DAD1, PTGFRN, PRDM10, FIGNL1, MYO1D, NELL2, EMC10, PIN4, POLR2J, H3-3B, DSN1, SLC24A1, KIAA0040, ARFGAP3, H2BC4, CHMP4A, PML, TRIP10, FSD1, GLYR1, ATP6V1H, HMGB2, COX8A, IFT74, NDUFS5, PTMS, ATP5F1E, ARL10, RIC3, LDLRAD4, PPFIBP1, FRG1, YKT6, AP1M1, MDH1, DCHS1, BCCIP, SMYD3, TTC1, TMEM120B, LAMP3, TNK2, SAMHD1, NDUFB8, MPG, DTX3, RBMS3, ETNK2, THAP8, TRPC1, MGAT2, FKBP14, NME3, ADAM22, OCRL, STARD9, OSGEPL1, IFT52, RFX3, NDUFS3, MRPL47, GPX4, ZNF585A, ZFYVE21, ZNF428, ZFAND2A, UQCR10, ZFP69B, AURKAIP1, TESK2, PPIB, PHLDB1, RPN1, LPCAT3, GPRASP1, RPL26L1, ZNF444, LPIN1, GSDMA, CDC123, RAPH1, TMEM230, SDHB, CNKSR2, ADGRG6, PTPRO, EBLN2, PDCD4, TYW3, OSM, PSMG1, CDK18, RAB2B, MLH1, DYNLL1, AVIL, MMP24OS, LSM11, C6orf163, RTF2, DCTN3, ING1, PEG10, NDUFC1, HSD17B10, PDIA6, PAQR4, ALYREF, CLSPN, PSMA6, TAFA1, GLB1L3, NRBP2, SSR4, SMIM29, SEC11A, ARL6, ANKRD34A, NBN, TTC32, H1-4, ZNF208, MACROD1, PTPN7, CCDC171, PDCD6, ABCC5, WNT2B, C11orf98, CSPP1, FXYD1, MRPS21, SLC39A9, JTB, TUBGCP4, TMA7, FXN, ASIC3, DHRS4, ZNF140, COPS4, GBA1, CNKSR1, AGRN, AMOT, TARDBP, EOLA2, CCDC43, JHY, C1orf159, LANCL2, PKN3, FRA10AC1, OTUD7B, DISP1, SLC19A2, NHS, DDOST, SLC14A1, RBM33, TMCC2, TIMM8B, MCRS1, ITGA1, CNOT12, GTF3C6, FAM174A, HIKESHI, GRAMD1B, CALR, APBA2, SLC25A45, COX14, ZNF211, TMEM147, STARD5, OS9, HSBP1L1, RAD51AP1, RPAIN, RUFY4, FECH, LRFN1, CNOT8, PARD3B, SLC37A4, ZMAT2, EIF4E2, TKTL1, BRK1, SKIC8, ZNF274, STON1, IMP3, LAMTOR4, TEX30, SLC22A5, BTBD10, SURF4, H1-3, JPT1, CEP57L1, AGO3, IQCE, NT5DC3, HACL1, HMGB3, PHLPP1, BLTP2, PPP1R7, SCN1B

Column: mmc3.xlsx-Table_S12-Unnamed_12
Genes (1479): PML, SCART1, RNF103, PSMA6, TXNDC17, RNF19B, XRCC6, AFG3L2, ZDBF2, TCF25, SCNM1, NDUFS7, GNPTG, MRC2, RUFY4, ING1, FBXL15, MED27, PLEKHG2, MCM5, NDUFA7, RNF215, POLG2, TMOD2, ADSS2, OVGP1, KATNA1, BRSK1, EEF2K, CDC42BPG, ST20-MTHFS, HDAC11, TAFA2, THEMIS, TMCC2, BCAP31, FAHD1, PYM1, BACC1, CYB5R5, RAD18, ATP6V1D, GLB1L3, MLLT11, CCDC120, KCNQ5, GSR, SMIM29, CD200R1, TRIM7, PSMB1, ITGA3, PHC2, CA11, KLC2, KIAA1328, ATP6V0E1, FAN1, LAMP1, LSP1, HTATIP2, CANT1, F8, ZNF57, H1-1, C15orf40, ELOVL1, BTG1, COP1, HDDC2, PSMG1, NUF2, OS9, PSMB3, SPINK2, ZNF217, TAS1R3, SOWAHD, ITPA, RSRC1, GNAI1, TANGO2, DPM3, CYB561D2, OMA1, TUSC2, NT5DC3, TVP23C-CDRT4, CALR, ARL2BP, MRPS21, ATP5MK, COX8A, H2BC4, SLC37A4, MRPS18C, WWOX, MAGED2, ATP5PB, RREB1, ZKSCAN2, RYR1, SYF2, TARDBP, TM9SF2, CACNB1, ENDOG, CASK, VKORC1, RSKR, HBP1, PCBP3, RBM18, HOOK2, SPINT1, PRPF40B, TMEM131L, MRPL55, CDC123, CRYGS, LYPD3, PKN3, C15orf62, ITFG1, DGKH, CIRBP, ANKRD6, ISYNA1, EIF4A3, ZKSCAN3, CD96, FNTA, CHMP2A, KCNC4, SLC35F2, ZFYVE21, BBS4, MANEAL, TWF2, TINF2, FDPS, MRPS11, NDUFA3, ANAPC10, CSNK2B, STARD5, RPRD1B, PSMD7, SEC14L2, UBXN10, SBNO2, AMER1, PFN2, OAT, CRYBG2, USP44, MVP, SLC24A1, MRPL51, COL9A2, CD69, UROD, ENOSF1, MACROD1, ATP5F1B, BLCAP, MTCP1, MMP24OS, CUX2, RAF1, TOLLIP, GPX4, GKAP1, NME3, NDUFAB1, YKT6, ALOX5AP, C17orf113, ANKRD34A, MMP15, SLC60A1, ASF1B, SLC71A2, PDE4D, IL18R1, PLGLB2, NBEA, S100A6, C2orf81, COPZ1, RBM23, MTMR14, CREBZF, LASP1NB, GRAMD1B, CLTB, RPAIN, WDR97, PPCS, FRMD6, GTF3C6, EMP1, HSBP1L1, CGN, RPS19BP1, EIF2B1, CAPN14, SMTN, C3orf18, LAMA2, LDLRAD4, GAN, FBXO3, KIAA2013, ZFP69B, ABTB3, MLH1, SURF4, C8orf44-SGK3, ZNF827, GLYR1, RAB5B, PSMA7, PRDM11, UBE2Q1, PARL, PLPBP, EOLA2, SLC43A1, KIF18A, MRTFB, MAN2B1, GPI, C5orf63, ABITRAM, TMTC4, SMIM26, TSPAN15, PAM16, SLC39A4, XPA, CENPI, NRBP2, BRMS1L, FLACC1, RBM33, OSTF1, ACOX3, DNAJC8, RIMKLB, ADCY4, YJEFN3, ODF2, H2BC5, NFIX, CDK6, POLR2J, SQOR, NDUFS6, MISP3, PTGFRN, DOK4, ZNF586, EBLN2, YIF1B, GNG5, PDE3B, PDIA3, NDUFA13, TRMT5, TGFBR1, TMEM182, EMC4, CYB5A, TMEM86A, KLLN, LYRM2, C1QTNF3, PUSL1, PLEKHA8, C20orf204, MRPL44, PITPNA, TOMM5, COPS6, USP45, VRK1, LTBP4, CHCHD5, C1orf174, SDHD, ADI1, SNED1, DNHD1, PPP1R3E, KIF5C, CYBC1, MEGF8, WBP1L, CLHC1, CHD7, ZBTB21, TONSL, MAP3K9, ABHD2, HEXIM1, PTGES2, KLF12, HAGH, DNAL4, TGFA, CCNQ, POLD3, AVEN, XRCC3, NAGS, ATP5MG, GLMP, FBXO41, ECHDC2, TMEM219, MRPL36, IFT88, AP2M1, CENPN, SLC4A5, BTBD6, MC1R, PCBP2, ZNF75A, NBEAL1, AFAP1L2, RAG1, TMEM150A, CHST10, RPN2, UAP1L1, ZNF428, DAZAP2, ANKS6, TCEAL3, CD109, COX6B1, ADAT2, ZNF274, SOCS1, SCARF2, PLXDC1, STON1, COPS7A, CENPS, ENGASE, PNN, DRAP1, BSCL2, FGGY, CSTF2, AGAP5, SLC19A2, FRA10AC1, CLTA, MAP3K12, TENM1, NMNAT3, IL18BP, KIAA0040, POMT2, EMC10, POR, H3-3B, ZNF124, TCAF1, RPP38, MYOM1, LRRC42, CCDC136, CHMP4A, NDUFV1, NDUFB10, TMBIM6, DYNC2I2, COPS3, WASHC2A, CCHCR1, GLE1, RPN1, TAFA1, GRAPL, RADX, TTC39B, MYO1D, HEMK1, ATP5F1E, KDM5B, TMEM86B, CREM, CWC15, TSLIG1, TMEM203, TMEM201, RAB6A, TNNT3, PLEKHA1, ORAI2, ZZEF1, NCR3LG1, PLCXD2, ZNF670, BIVM, CENPX, NT5C2, ALG5, MR1, ZDHHC9, PARD3B, ATP6V1E1, CEP57L1, TMEM120B, NOD1, ABHD14A, TSG101, SLC25A45, SEMA6C, BABAM1, SF3B6, TNXB, MRPL47, NFKBIZ, HSPH1, ARSK, VMA12, LAMTOR4, LCP2, MCMBP, BRMS1, CNN3, ACO2, LY75, IQCE, COX7A2, AMN, LCAT, DYRK2, PFDN4, ZNF888, MRPL13, ATXN7L1, FKBP2, COPB2, ADPRS, ANAPC13, RBMS3, AP3D1, MOSMO, STX5, TBL1XR1, COPE, SP140L, PLK4, ZUP1, SPIN1, MRPS16, TLCD3A, TTC28, ZBTB10, MDM4, ZP3, LRRC75A, JPT1, ZSWIM4, CIDEB, POP7, CAP1, FBXW5, SCAND3, TOMM6, ERH, YIPF3, DUSP4, ECD, GSPT2, NDUFA12, AKAP6, ZNF341, GDI2, YEATS4, ARHGAP9, LTBP2, H1-2, TLN2, ZNF662, WDR70, ECHS1, STRADA, MRPL54, DNAJC18, ATXN7L2, RAP1GAP2, ROBO3, SLBP, AAGAB, ANKRD13A, PRDM10, CCDC71L, PSMD14, DDIT4, SLC25A33, KICS2, SPRYD7, ANKRD13B, TTN, RGS16, TAX1BP1, PAIP2B, STIL, COXFA4, LRATD2, TIMD4, POLR2K, PTPN7, CLP1, LPCAT3, HID1, GRB2, ARPC1A, AP1M1, LDHA, C6orf163, NAPEPLD, SLC25A3, PTAR1, HCLS1, MYL6B, NDUFS5, KBTBD3, DHRSX, CCDC15, PEX11B, NCKAP1L, GSDMA, SIRT2, GBA1, MYL12B, PSME1, ERMAP, TRIB3, COA4, RBMS2, IFT57, SPAG7, PCNX2, GET3, SELENOW, SLC6A16, CEP95, LANCL2, PSMD8, BRK1, VPS35L, ADAM22, MYCBP, SNRPC, AOC2, MRPL33, NBPF8, CFAP298-TCP10L, TEFM, BEX4, DZIP3, MARS1, RER1, MMUT, PYCARD, NAXE, DDX41, RGS12, UQCC5, NARS1, RPL26L1, BUD31, CLCN2, MEST, AJUBA, TMEM8B, TRAF7, PDCD6, DUSP19, PIGY, PFDN6, TCEAL4, NCSTN, CD52, NAT1, BCCIP, MYO9B, DCTN3, ENO3, SLC25A11, ZNF653, FXYD7, GMFG, FXYD2, LYSMD1, TRPC1, HAVCR1, CACHD1, CDK2, PDPK1, SF3B5, NIF3L1, PPP4C, ARL6, SLC16A1, PDE4DIP, RELB, MYG1, TMEM216, GPRASP3, E2F6, PTRHD1, PFDN5, FNIP1, PPIB, CHFR, NR1D1, TNFRSF14, MRPS14, MYO19, NAA20, FXN, CLMP, FADS1, ITGB1BP1, CTLA4, NCKAP1, ARFGAP3, LMTK3, MTFP1, RAB37, RHOH, CEP135, ZNF853, TAMALIN, PPFIA4, HMGB2, MAP7, BORCS8-MEF2B, RAD51AP1, ANKRD39, NEDD4L, GPRASP2, FICD, SLIRP, LAMP3, FBXO44, SCN1B, RABIF, ACTA2, ELK3, AHSA1, RHEB, FBXO8, TNIP2, FBXW8, LAMTOR3, ALDH16A1, DPH3, IRS1, ZNF70, DCAF8, FSD1, CNOT12, PSMB4, KCNRG, EVC, COX14, ARRDC5, OTUD3, CFL1, MAD2L1BP, SNRPB2, FANCI, ULBP3, LSM11, MTCH2, RNF207, TMEM65, MEA1, ZNF69, PGAM1, IMP3, FABP5, YPEL4, L3MBTL1, P3H4, TKTL1, CFAP70, EPOP, ZFTA, PQBP1, HPS6, AKR7A2, TTC1, UBAP1L, RABGGTB, NR1H2, SLC39A9, RBM11, FECH, SELENOS, RHOA, POLE4, POLR2L, ZNF791, SLC16A10, MRPL58, SYNGAP1, ANKRD36B, DOCK3, MRPL11, ATP6V1F, ZNF468, CLSPN, DHRS4, CSNK1E, PSD3, RBM4B, H4C11, ACP5, MAPT, GNB5, MDP1, PSMD13, TMEM250, TEX30, NFKB2, SMIM10L2A, KIF5A, PLEKHH2, OTUD7B, HARBI1, TYW5, ZCWPW1, CAPS2, CYC1, TPM3, PEG10, DRG1, EEF1A2, FANCD2, EIF2B3, DPP3, IGIP, TCEA2, MKRN3, SEC61A1, MCRS1, SNAP29, MYORG, CORO6, PRMT7, NUFIP2, ADAMTS6, PYGM, SRP14, SACK1G, SAMHD1, H1-4, PPT2, ADGRG6, HEMGN, BLOC1S1, ASIC3, RILPL1, GPRIN3, CLTC, GGT7, SPRY3, TPRA1, GLI1, DHRS7, GOLGA6L9, BSG, ERBB3, SLC35D4, EXTL2, HIKESHI, DLL1, MTERF3, ZNF599, PCBD1, ZNF496, GHITM, ZFP92, NFIA, CYTIP, GIPR, BSPRY, ATP13A4, ATP1B3, ANAPC7, IFT140, NBN, CFAP184, GIMAP8, KCTD1, KCNH3, FGFRL1, TRDMT1, ARF3, CEP20, GYPC, TMEM14B, MRPS12, GVQW3, SDHB, XRN2, CDKL5, METAP1D, FHIP2B, ABHD17C, CCND1, ZFP1, TEN1, STAT6, SHISA2, LRP5, AVPI1, ICOS, ACBD4, CMTM1, ASXL1, SLC22A5, NTNG2, DPEP2, GBE1, PIAS3, BTBD10, HSPA4, H2BC8, FRG1, LIMS2, ITGA1, D2HGDH, TMEM200A, CCDC171, NUBP1, JTB, BCL9, CNKSR2, PHLDB1, OSM, ZSWIM7, POLR3F, PKM, UFC1, ATP5PO, PNPLA6, AZIN2, NEIL1, ZNF787, NINL, CEP192, USP54, AMOT, B9D2, PGAP1, ARF5, GTF2IRD2, FHIP1A, TMEM254, SEC11A, ZSCAN30, NLRP6, COPS9, C1orf54, BAIAP3, FAM174A, GPRASP1, PIN4, ALYREF, ZFP41, GNL3L, RPS6KA4, GLRX3, VPS33A, LRRC32, SPEG, DFFB, CLYBL, CEP70, RPL17-C18orf32, ZNF582, PHLPP1, ERP27, FAM131B, PHYH, RPP25, CORO1A, FAM234B, ARPC3, SPTLC3, AURKAIP1, SEPTIN11, ATP6V1H, ATP5MF, COL6A1, ZNF594, TRMT6, KLF9, SMYD3, SARNP, DCHS1, PPP2R3B, TIMMDC1, NR3C2, PEPD, CCDC43, P2RY11, FLII, SSR4, C13orf46, PSMG2, CEACAM1, P4HB, SH3PXD2A, ADSS1, MST1, BCORL1, SDHAF1, BCOR, ZNHIT2, SNRPG, PRDM8, TMEM147, RPP40, RTF2, MRPL21, RALGPS1, ZBTB3, SV2A, MOCS1, HECTD2, RPUSD1, MBLAC1, PPID, PLAG1, DDX49, NUMBL, CUBN, STK17B, PCF11, CDH24, ARPC1B, MDH1, WDR27, CSTB, SNX4, ETNK2, PSMC2, COL11A2, TRIAP1, C1orf159, MAMDC4, FZD3, NRCAM, DNAJC6, UQCR11, P3H3, ZNF565, DAD1, STARD9, COX5B, CILK1, MED8, FCGBP, BCKDHA, DYNLL1, CANX, SLU7, ZDHHC12, GPC1, FUCA1, INPP5E, DSN1, MYL6, MPDU1, UNC45B, MFGE8, PFKM, LRCH1, DPM1, BECN1, PGBD1, CDIN1, FUCA2, C8orf58, RABL2B, AGRN, LRFN1, ZNF208, POLR2F, CELSR3, CRELD2, SLC25A37, PRR13, NDUFB1, KYAT3, ZNF589, ADGRL1, MT2A, PDE4B, COX16, MRPL48, RAD51B, TRAFD1, GTF2E1, CDK5, CDC40, SETD5, OCRL, TIPE2, ARPC4, UTRN, IL11RA, CATSPER2, DEGS1, SCAI, PIDD1, C3orf52, TMEM39A, TMEM179B, NDUFA1, C9orf85, C1orf162, POGLUT2, SLC17A9, SLC25A43, TMEM160, PDHB, HDAC7, GAK, UVRAG, JOSD2, GON7, BTG3, RIMS3, WNT2B, PTMS, ZNF518B, TCEAL1, HCFC1R1, SPON1, ZNF90, GPA33, POP4, BHLHE40, TSR3, SNRPB, MGAT2, KLHL42, AVIL, RMC1, EPS8L2, ASAP3, HLCS, EMC3, PSMD1, COA3, TXLNB, APBA2, PPP1R13L, HSPA1L, DBI, ZNF251, CAB39L, TMEM184C, GPN1, KIF1C, PSMC1, SLC41A1, NABP2, TNK2, PLRG1, GLIS3, PSMD4, PPP1CA, AKAP3, EIF4E2, FER, XYLB, WNT10B, LPIN1, RABEP2, KDELR2, XKR6, SEC23B, PTPRO, TBC1D24, PSMB6, GRAMD2B, ASB8, SELENOT, HMGB3, UTP11, ZNF561, PTGER4, ISOC2, CCDC14, C1R, VPS4B, ABHD16A, MCRIP1, SPACA6, DYRK3, TRIM73, SLC38A10, JHY, TESK2, FANCC, TAB2, PARP2, TMEM9B, GPR137B, PRRC2B, PAQR4, TMEM120A, THYN1, TOMM22, BTN2A2, LARP1, SLC39A3, GRM2, POLR2G, KLHL32, CTNNBL1, KIAA1958, GPC2, COL6A3, GSTZ1, RIC3, RIDA, MTA3, ZNF585A, TRIP10, PTPMT1, THOC6, HOXB3, MYO18A, TBCEL, TIMM23, SSNA1, AMIGO2, REM2, PRXL2A, OVCA2, CTRL, CCDC47, AIMP2, COMMD1, HSD17B8, ZNF514, UQCC2, NPAS2, DTX3, SUCLG1, NLGN2, FXYD1, OSGEPL1, MED18, LTAP1, TMA7, RNH1, LRRC45, SPG21, RPP21, THRA, ZBTB20, PSMC4, UBL5, TTC32, PRKD2, L1CAM, ELOA, IFT52, ABCC5, NDUFB8, SUMO4, SNX15, FLNB, SHF, NAPA, RNF181, LPCAT4, DNASE2, LY6G5B, GSDMB, ALG14, PDCD4, ZBED6, FAM184A, EPB41L5, ZNF211, COPS4, DRC9, RBM14-RBM4, SLC29A2, WDR45, HACL1, SRGAP3, SPICE1, TMEM59, B4GALNT4, MAPK13, BRWD3, PSME3, UQCC4, TXNDC15, MPG, FAM216A, ATP5MJ, EXD3, CAMK4, DHRS11, YIPF1, SKIC8, IGFBP4, BCL7C, NUBP2, MARCHF9, ADM5, UQCRC2, QPCTL, UNK, PSENEN, VDAC1, ZMYM3, C5, ADD2, TSPYL2, RLN2, ARV1, MBD5, CAPN1, TXNDC12, MT-CO3, FKBP14, LZTS3, ABL2, POU5F2, HINT2, ZNF821, ATP10A, ZNF580, NOL12, TRIM3, TUG1, EIF2S2, PHF5A, LSM3, TGFB3, CIMIP5, FAM89A, CPQ, KCNAB3, RNASEH2A, TACC3, SPEF2, CLDN12, CXCR4, SLC14A1, UNC13B, VPS18, BMPR1A, DDT, WSB2, MED30, DISP1, IFT74, RNASEL, NDUFC1, ACTR10, ZNF688, LNP1, CCDC141, IL12RB1, PPP1R7, MLX, EBNA1BP2, ZNF140, LMAN2, WNK3, ENPP2, BLTP2, ARL10, KIAA1671, CETN2, PSMB10, NQO2, PPIP5K1, ATP5PF, SCML2, YIF1A, MRPL22, NABP1, GIPC3, ARHGAP32, RAB2B, CNPY2, GOLGA7, TMEM230, TFIP11, LUZP1, DIXDC1, GGACT, SLC66A3, ATP5PD, EMP3, UBE2F, RUNX2, MREG, PRKAR2A, ALG1, SOX12, TTBK2, CENATAC, PLS1, SMC2, TBCE, C1QTNF6, ADM2, SENP2, TBC1D9B, COL5A2, PIAS4, SERF2, PPFIBP1, THAP3, TYW3, NYNRIN, TNF, H3C1, USP49, OSER1, STXBP1, ALDOA, POLR1G, DDR1, MAPK14, VPS35, FAM89B, GFI1, RTF1, YEATS2, CCDC157, PDF, THOC5, POC1A, ZNF641, PPM1N, RPP25L, ARMC6, NUDT6, NICOL1, SORBS1, AHR, TSTD3P, PDIA6, UQCR10, TOM1, PSPC1, CHCHD3, ZNF333, REC8, HNRNPH1, C2orf92, GSS, SLFN12L, UTP18, TBCB, MYEF2, TIMM8B, TRAPPC11, PTGER2, PRADC1, PRKN, SAP25, TCERG1, SMIM30, MLEC, RAPH1, WDR31, NAA38, SWT1, NDUFA6, OXNAD1, ISY1, CSPP1, YOD1, FIGNL1, ANKRD54, PTPDC1, PMF1, EMC7, HSPA2, GPRC5B, PRDX1, APC, PMS2, MICOS13, NDUFS3, EGFL8, CIP2A, ECI1, ADAMTS4, MELTF, DDOST, ACBD6, H1-3, RMI2, THAP8, ANXA7, COX6A1, NUDT16L1, PSMA4, ARL4C, NDUFA8, MAP3K21, ZMAT2, SUCLA2, ZCCHC2, RSAD2, WASHC2C, ADAMTS10, ZNF444, C1orf115, MPV17L2, HTD2, HAT1, FAIM, RAB5C, WWC1, VPS37A, GPAA1, ZFAND2A, ZMYM2, HSD17B10, TMEM218, CYP2R1, TARBP1, CCDC152, CACNB3, NR2C2, CDK18, NDUFB2, CNKSR1, ASAH2B, NFKBIB, ACVR2B, PPP2R2A, TUBGCP4, FLT4, C11orf98, NDUFAF1, RFX3, GTF2IRD2B, NDUFB3, APBA1, NAGPA, PPIH, TREX1, CNOT8, ATP6AP1, NHS, E2F4, AHDC1, GOLGA5, NELL2, PDZD11

Column: mmc8.xlsx-TableS3_DEGw1w0-Unnamed_29
Genes (779): POLA2, DAB2IP, BMPR2, ISY1, GLDC, SLCO5A1, ZNF571, AIFM2, EML6, MRRF, SH2B3, CDKN1C, PTPRF, PPOX, PDIA5, YWHAZ, TMEM272, CDC25A, MANSC1, MYLK4, RAB33B, ITM2C, RP2, CAPN3, TUBA1A, DGCR6L, RAD54L, CNOT10, DENND5B, DIPK2A, LYNX1, TCN2, LPCAT2, SRGN, RNF2, THAP2, MATK, DBNDD2, TMEM265, NCAPG, H2BC9, MAP3K8, ARHGAP42, MTPN, HPRT1, NUDT15, CCDC86, RNF13, ITM2B, RFK, TIMD4, ZNF397, RYBP, VDAC2, ZNF235, LAMB3, CCDC71L, TRMT10C, SKA1, DNASE1L1, EMILIN2, TINF2, TAS2R3, AP1S2, SAT1, UBE2C, BACH1, CRTC1, SUSD1, RBKS, RAB2A, CD55, CPT1A, MRAS, BAG5, ARF6, GNB1, SERTAD1, DUSP5, CATSPER1, RIPK2, IL3RA, SERPINB2, GNRH1, YRDC, ACAP2, RHEBL1, KAT5, KLF11, TNFRSF17, RTN4, IER5, IL1B, SLC25A1, GNAQ, ATP1B3, IQGAP3, C4orf46, UBL3, RGS1, PPP1CB, ATF5, RCCD1, HMOX1, ALDH1A1, CHRAC1, DONSON, NPC2, ADAM19, TPX2, NCOA3, SCUBE1, TCP11L1, HLA-DRA, CALCOCO1, HS6ST1, GNA15, CHSY1, BHLHA15, PMP22, MYBL2, PTGER3, FAM120AOS, PTTG2, UHRF1, MYO1D, ZNF622, NFKBIZ, FLNA, TARDBP, CFP, TES, COMMD7, ABHD5, CDT1, NOTCH2, SLAMF1, ARAF, BLOC1S6, MYL6B, SLC16A14, POLDIP3, KPNA4, SLC3A2, MAPKAPK3, OSGIN2, NAPEPLD, AP3S1, RIC8A, KNDC1, HYKK, RAB5C, ZNF443, PLEK, SERP1, MAFB, APOL6, CCL3, ALDH7A1, CCL4L2, PSAP, KCNA2, TBC1D3B, TP73, PDE8B, XRN2, COL4A4, APOLD1, PHLDA1, FBXO33, SLC7A6OS, EPB41L3, YTHDF3, KIF23, ZBTB32, ACTR2, CYP51A1, BATF3, RAD51, DEPDC1, PLK1, ASPM, PTGER4, ZNF182, ZNF425, DBF4B, CFAP54, ABCB9, ACBD6, MS4A4A, IL1RN, DCAF4L1, FOLR2, PARM1, ZNF224, TNFSF9, NAB2, PRKRA, TICRR, TNKS2, NUF2, FCGR3A, DLGAP5, CDC45, VMO1, SERPINA1, PUF60, PTX3, AHR, NEDD9, SHISAL2A, HECA, CYTH3, TMEM107, KCNN3, TRIP6, PHLDA2, RSKR, MZB1, UBE2E3, ASMTL, DIAPH3, MARCKS, ITGA10, FNIP2, FAM156A, PSMD9, DUSP2, SLC38A2, RNH1, GCH1, EYA3, RHOC, ID2, NAPA, TMEM143, ELMOD3, DNAJC17, HCN3, PYCR1, RRM2, ZNF594, ACP6, MTMR6, FCRL5, ZNF445, EIF4ENIF1, STXBP1, CRIP3, GNG2, GNA13, ATP1A1, PLAAT2, SHOC2, MACROD1, NAMPT, CNKSR1, SNAPC2, C6orf163, SFXN2, NBEA, SIGLEC10, STRC, SLC17A9, CMTM4, KIF20A, KIF2C, JUNB, CXCL16, SMIM7, SNX10, FFAR2, DYNC1LI1, MALT1, ARHGAP23, VASP, NSD2, HJURP, CARF, TXNDC5, RRAGC, C21orf58, NAA40, GJB2, HLA-DRB1, RASGRP3, RGS2, TUBA1C, TK1, H2BC11, MYO1C, MACC1, SLC25A32, SLC15A3, PTP4A2, PAM16, BRCA1, MARCHF5, ARL5B, NUDT14, TAS2R4, LST1, CLSPN, DNAAF1, NOL3, AREG, CXCL8, SLC9A6, BTBD1, DTD1, TNF, GLTP, NAIF1, PCDHGB7, HLA-DPA1, B3GNT5, MAGI3, MB21D2, RASGEF1B, CCR1, KNL1, IDH3B, H4C9, NEK2, SLC2A5, CTSG, SPATA2L, CHPF, GNG5, KLHL14, NKX3-1, TAF13, GRAPL, TMA7B, C5AR1, CASP2, TRMU, PGK1, GNAI3, SSPN, TRAM2, TMEM87A, MOXD1, PNN, DNAJB9, PTMS, ATP1B1, CENPM, SELENOT, PIK3AP1, ALDH1L2, MICALL2, PTCD2, KIAA0232, EFCAB8, SDSL, RNF19B, CCNA2, PSMG4, IGF1, H3C12, GSDMB, SOCS2, CREM, ZNF717, HACL1, ANKRD26, ZNF606, SZRD1, MID1IP1, TMEM156, RASL11A, SDC1, ENPP2, NEURL1, MCTS2, ZWINT, LYN, PIGL, ETV7, RHOG, LYSMD2, NR4A3, SNX25, IL33R, PEA15, CDC42EP4, MAGT1, RELB, GINS2, H2AC16, KIF15, ZFX, ATP6V0D1, SNURF, LRRC25, NIPA2, PHACTR2, ADGRE1, ZDHHC20, RASSF5, OGT, SYNE4, XKR6, SNX12, DUSP1, CIT, GPR84, QKI, UGCG, DND1, LAMC1, FEM1B, GAS2L3, PPP2R1A, MRPS25, TPM3, CREBZF, CCDC17, CAMLG, CCNY, TAMM41, PTP4A3, DGKA, HCAR3, ZNF684, CXCL1, C5orf63, FCER1G, CEP128, KCNIP2, EREG, CDCA8, RNFT2, ACSL3, SMIM11, C6orf120, WFS1, BCL2A1, LARS2, CYP4F22, MCRS1, CCL4, H3C7, VRK2, SUPT4H1, CXCL2, CTSL, EPS8, HERPUD2, ZNF703, RAC1, IGLL5, TMEM9B, LAMP5, BHLHE41, MMGT1, MAVS, BTN2A1, SLC16A6, RAP2B, RNF138, GPR183, HSPA12A, AZU1, CSNK1A1, SLC35G1, PDCL, VMA21, CAV1, OSM, ETS2, BUB1B, ANKRD23, GPRC5D, G0S2, POU2AF1, PDLIM5, CAMK1, LRRC56, ADGRE5, ACYP1, STK17B, MIMS1, CDC7, CDCA3, FBN1, FZD1, EZH1, CDC20, CMTM6, C3, TNFAIP6, DDX21, RASD1, EAF2, C15orf40, HSPBP1, ZNF669, TOP6BL, PHKA1, TNFRSF13B, GCSAML, CCL3L3, LRRC32, POLQ, LGR4, ZNG1C, HIPK3, CXCL3, TNFRSF21, PRNP, RNPC3, PLEKHB2, ING3, ZNF573, BLTP3B, EIF4G2, CD83, E2F6, KHDC4, PTBP3, G3BP2, C15orf62, CDC6, MCM7, BORCS7, HEXIM1, PPP1R17, ARL8B, JCHAIN, IL1A, KIF18B, AURKB, CDCA2, SLC35H1, H3C15, IRF2BP2, EGLN1, NT5DC2, CYB5R5, VAMP1, SAMSN1, PNRC1, LYPD2, SLC2A6, TSHZ1, FYTTD1, H3-3A, PKMYT1, GABRR2, B9D1, ARL4C, LANCL2, SPPL2A, UBE2D3, LCP1, NOTCH3, MYD88, TMEM50A, MAPRE1, SPC24, MSL2, STAT3, ZNF169, CHST7, SYAP1, RNF139, OTUD1, C2orf69, PLK2, ANKRD46, STK26, B3GNT2, E2F8, ZNF267, FBXO6, TMED6, HEXIM2, RILPL2, POC1B-GALNT4, VCF2, KIF11, SOWAHC, LEAP2, H2AC14, BIRC5, PPP2R3C, RABL2A, OXSR1, CALHM6, VPS26A, COMMD5, PRR13, MYO15A, STX11, CHST2, DENND5A, VCPIP1, CDIP1, CAPZA2, RRM2B, ESCO2, RAPGEF5, GPR65, CEP55, TOP2A, H3C8, ICAM4, CENPA, ATP6AP2, TRIM28, CD44, CYB561D2, H2BC14, KIF4A, IPO4, ZNF215, PIGW, PNO1, INSIG1, HCST, TRNT1, LAPTM4A, MEX3B, AFAP1L2, CENPF, ACOT9, TRMT6, DERL3, PPM1J, ANKRD37, SPATS2, STAT1, GCNA, BTF3L4, CHMP2B, FFAR3, UQCC1, CCNB2, DET1, TP63, CXCR4, ADPRH, CADM4, CHMP1B, H4C14, PPFIA4, SDCBP, SECTM1, KLF5, SAMTOR, MSN, SLC35F6, AVPI1, ENPP3, NFS1, CD38, CCDC32, PAAF1, ADAMTS14, KNTC1, SEC11C, HMMR, LUC7L3, CCDC150, BID, NUP93, PDP1, L3MBTL1, ZNF563, CYB561A3, SP140, SPINDOC, MARCO, EHD4, BUB1, KIFC1, AZIN1, TFB1M, SOX12, E2F7, CCRL2, MCM10, KRT5, MISO1, LAMA5, BZW1, H1-5, RPS16, ARRDC5, ABITRAM, TRIP13, HES6, WARS1, SACK1F, RHOB, SLC35B2, DPH3, IFI30, ZMYND15, SETD7, TROAP, LAMP1, CD58, TNFRSF1B, ATP1A3, PRXL2C, CPNE5, EMP3, EFCAB7, GVQW3, ZFAND5, YJU2, MOB1A, FMNL2, MED28, CKB, MKI67, PTGS2, HELLS, EMC4, NEFH, PFDN1, ZNF248, EXO1, IRF3, LARP1B, FTH1, FUT8, LPL, PPAN-P2RY11, ANLN, CCNYL1, CDCA5, SEL1L3, MLF1, TSHR, MPZ, RTL6, PCLAF, ESPL1, SPRY3, TBC1D30, VAMP3, RHEB, PTPRC, SOCS1, HID1, ZNF593, ZDHHC1, EXOC8, NFKBIA, BTG2, ZNF605, GZMM, PPP2CA, FOXM1, CKAP2L, FBP1, ADGRE2, PLEKHA6, GTSE1, COXFA4L3, ANXA5, SGK1, TIMP1, NFIL3, CCDC136, BCL2L2-PABPN1, PNPLA8, DTL, SHPRH, BACC1, SHCBP1, FBXO10, H3C14, BTN2A2, TYMS
